Paper: PMC9998954 (part 2 of 2)
Source: Rummagene, which extracts columns of genes from supplementary tables. Genes are given as human symbols even where the study used another organism, and not in the table's order.

Column: DataSheet4.XLSX-Sheet1-Up-regulated_FR-RBPs
Caption: Click here for additional data file
Genes (27): ALYREF, BOP1, DDX39A, EEF1A2, ESRP1, EXO1, EXOSC4, EZH2, HNRNPAB, LSM4, MAZ, MEX3A, MRPL12, MRPL14, MRPS12, MRPS34, NUDT16L1, OAS2, OAS3, OASL, PARP1, RNASEH2A, RPUSD1, SNRNP25, SNRPB, SNRPE, TSEN54

Column: DataSheet4.XLSX-Sheet1-Down-regulated_FR-RBPs
Caption: Click here for additional data file
Genes (19): ACO1, CELF2, EIF3L, GSPT2, LARP6, MBNL2, NOVA1, QKI, RBMS2, RBMS3, RNASE1, RNASE7, SAMD4A, TIPARP, YBX3, ZCCHC24, ZFP36, ZFP36L2, ZNF106

Column: DataSheet3.XLSX-output_correlation_fdr_bh-RBPs
Caption: Click here for additional data file
Genes (1465): A1CF, AAR2, AARS2, AARSD1, ABCE1, ABCF1, ABT1, ACIN1, ACO1, ADAD1, ADAD2, ADAR, ADARB1, ADARB2, ADAT1, ADAT2, ADAT3, AEN, AFF1, AFF2, AFF3, AFF4, AGFG1, AGO1, AGO2, AGO3, AGO4, AIMP1, AIMP2, AKAP1, AKAP17A, AKAP8, AKAP8L, ALKBH1, ALKBH5, ALKBH8, ALYREF, ANG, ANGEL1, ANGEL2, ANKHD1, ANKRD17, APEX1, API5, APOBEC1, APOBEC2, APOBEC3F, APOBEC3G, APOBEC3H, APOBEC4, APTX, AQR, ARHGEF28, ARL6IP4, ASCC1, ASH1L, ATXN1, ATXN1L, ATXN2, ATXN2L, AUH, AZGP1, BARD1, BAZ2A, BAZ2B, BCDIN3D, BCLAF1, BICC1, BMS1, BOLL, BOP1, BRCA1, BRIX1, BUD13, BYSL, BZW1, BZW2, C11orf68, C1D, C1QBP, C2orf15, CACTIN, CALR, CALR3, CANX, CAPRIN1, CAPRIN2, CARHSP1, CARS2, CASC3, CCAR1, CCAR2, CCDC59, CCDC86, CCNT1, CCNT2, CD2BP2, CDC40, CDC5L, CDK5RAP1, CDK9, CEBPZ, CELF1, CELF2, CELF3, CELF4, CELF5, CELF6, CHERP, CHTOP, CIRBP, CLASRP, CLK1, CLK2, CLK3, CLK4, CLP1, CMSS1, CMTR1, CMTR2, CNBP, CNOT1, CNOT10, CNOT11, CNOT2, CNOT3, CNOT4, CNOT6, CNOT6L, CNOT7, CNOT8, CNP, CPEB1, CPEB2, CPEB3, CPEB4, CPSF1, CPSF2, CPSF3, CPSF4, CPSF4L, CPSF6, CPSF7, CRNKL1, CRYZ, CSDC2, CSDE1, CSTF1, CSTF2, CSTF2T, CSTF3, CTIF, CTU1, CTU2, CWC15, CWC22, CWC25, CWC27, CWF19L1, CWF19L2, DALRD3, DAP3, DARS2, DAZ1, DAZ2, DAZAP1, DAZL, DBR1, DCAF13, DCP1A, DCP1B, DCP2, DCPS, DDX1, DDX10, DDX17, DDX18, DDX19A, DDX19B, DDX20, DDX21, DDX23, DDX24, DDX25, DDX27, DDX28, DDX31, DDX39A, DDX39B, DDX3X, DDX3Y, DDX4, DDX41, DDX42, DDX43, DDX46, DDX47, DDX49, DDX5, DDX50, DDX51, DDX52, DDX53, DDX54, DDX55, DDX56, DDX59, DDX6, DDX60, DDX60L, DEK, DENR, DGCR8, DHX15, DHX16, DHX29, DHX30, DHX32, DHX33, DHX34, DHX35, DHX36, DHX37, DHX38, DHX40, DHX57, DHX58, DHX8, DHX9, DICER1, DIMT1, DIS3, DIS3L, DIS3L2, DKC1, DNAAF2, DNAJC17, DNAJC21, DNMT1, DNMT3B, DNTTIP2, DQX1, DRG1, DRG2, DROSHA, DUS1L, DUS2, DUS3L, DUS4L, DUSP11, DXO, DYNC1H1, DYNLL1, DZIP1, DZIP1L, DZIP3, EARS2, EBNA1BP2, EDC3, EDC4, EED, EEF1A1, EEF1A2, EEF1B2, EEF1D, EEF1E1, EEF1G, EEF2, EEF2K, EEFSEC, EFTUD2, EIF1, EIF1AD, EIF1AX, EIF1AY, EIF1B, EIF2A, EIF2AK1, EIF2AK2, EIF2AK3, EIF2AK4, EIF2B1, EIF2B2, EIF2B3, EIF2B4, EIF2B5, EIF2D, EIF2S1, EIF2S2, EIF2S3, EIF3A, EIF3B, EIF3C, EIF3CL, EIF3D, EIF3E, EIF3G, EIF3H, EIF3I, EIF3J, EIF3K, EIF3L, EIF3M, EIF4A1, EIF4A2, EIF4A3, EIF4B, EIF4E, EIF4E1B, EIF4E2, EIF4E3, EIF4ENIF1, EIF4G1, EIF4G2, EIF4G3, EIF4H, EIF5, EIF5A, EIF5A2, EIF5AL1, EIF5B, EIF6, ELAC1, ELAC2, ELAVL1, ELAVL2, ELAVL3, ELAVL4, EMG1, ENDOG, ENDOU, ENDOV, ENOX1, ENOX2, ERAL1, ERI1, ERI2, ERI3, ERN1, ERN2, ESF1, ESRP1, ESRP2, ETF1, EWSR1, EXO1, EXOG, EXOSC1, EXOSC10, EXOSC2, EXOSC3, EXOSC4, EXOSC5, EXOSC6, EXOSC7, EXOSC8, EXOSC9, EZH2, FAM120A, FAM120B, FAM120C, FARS2, FARSA, FARSB, FASTK, FASTKD1, FASTKD2, FASTKD3, FASTKD4, FASTKD5, FAU, FBL, FBLL1, FBXO17, FCF1, FDXACB1, FIP1L1, FMR1, FRG1, FTO, FTSJ1, FTSJ3, FUBP1, FUBP3, FUS, FXR1, FXR2, FYTTD1, G3BP1, G3BP2, GAPDH, GAR1, GATC, GCFC2, GEMIN2, GEMIN4, GEMIN5, GEMIN6, GEMIN7, GEMIN8, GFM1, GFM2, GLE1, GNL1, GNL2, GNL3, GNL3L, GPATCH1, GPATCH4, GPATCH8, GPKOW, GRSF1, GRWD1, GSPT1, GSPT2, GTF2F1, GTF3A, GTPBP1, GTPBP10, GTPBP2, GTPBP3, GTPBP4, GUF1, HABP4, HARS2, HBS1L, HDLBP, HEATR1, HELZ, HELZ2, HENMT1, HEXIM1, HEXIM2, HINT3, HNRNPA0, HNRNPA1, HNRNPA1L2, HNRNPA2B1, HNRNPA3, HNRNPAB, HNRNPC, HNRNPCL1, HNRNPD, HNRNPDL, HNRNPF, HNRNPH1, HNRNPH2, HNRNPH3, HNRNPK, HNRNPL, HNRNPLL, HNRNPM, HNRNPR, HNRNPU, HNRNPUL1, HNRNPUL2, HTATSF1, IARS2, IFIH1, IFIT1, IFIT1B, IFIT2, IFIT3, IFIT5, IGF2BP1, IGF2BP2, IGF2BP3, IGHMBP2, ILF2, ILF3, IMP3, IMP4, INTS1, INTS10, INTS12, INTS2, INTS3, INTS4, INTS5, INTS6, INTS7, INTS8, INTS9, IPO11, IPO13, IPO4, IPO5, IPO7, IPO8, IPO9, IREB2, ISG20, ISG20L2, ISY1, JAKMIP1, KAT8, KGD4, KHDC1, KHDC1L, KHDRBS1, KHDRBS2, KHDRBS3, KHNYN, KHSRP, KIN, KPNB1, KRR1, L1TD1, LARP1, LARP1B, LARP4, LARP4B, LARP6, LARP7, LARS2, LAS1L, LCMT2, LENG9, LIN28A, LIN28B, LONP1, LRPPRC, LRRC47, LRRFIP1, LRRFIP2, LSG1, LSM1, LSM10, LSM11, LSM12, LSM14A, LSM14B, LSM2, LSM3, LSM4, LSM5, LSM6, LSM7, LUC7L, LUC7L2, LUC7L3, LUZP4, MAEL, MAGOH, MAGOHB, MAK16, MARS2, MATR3, MAZ, MBNL1, MBNL2, MBNL3, MCTS1, MECP2, MEPCE, METTL1, METTL14, METTL25B, METTL2A, METTL2B, METTL3, METTL5, MEX3A, MEX3B, MEX3C, MEX3D, MIF4GD, MKRN1, MKRN2, MKRN3, MOV10, MOV10L1, MPHOSPH10, MPHOSPH6, MRM1, MRPL1, MRPL10, MRPL11, MRPL12, MRPL13, MRPL14, MRPL15, MRPL16, MRPL17, MRPL18, MRPL19, MRPL2, MRPL20, MRPL21, MRPL22, MRPL23, MRPL24, MRPL27, MRPL28, MRPL3, MRPL30, MRPL32, MRPL33, MRPL34, MRPL35, MRPL36, MRPL37, MRPL38, MRPL39, MRPL4, MRPL40, MRPL41, MRPL42, MRPL43, MRPL44, MRPL45, MRPL46, MRPL47, MRPL48, MRPL49, MRPL50, MRPL51, MRPL52, MRPL53, MRPL54, MRPL55, MRPL9, MRPS10, MRPS11, MRPS12, MRPS14, MRPS15, MRPS16, MRPS17, MRPS18A, MRPS18B, MRPS18C, MRPS2, MRPS21, MRPS22, MRPS23, MRPS24, MRPS25, MRPS26, MRPS27, MRPS28, MRPS30, MRPS31, MRPS33, MRPS34, MRPS35, MRPS5, MRPS6, MRPS7, MRPS9, MRRF, MRTO4, MSI1, MSI2, MSL3, MTFMT, MTG1, MTHFSD, MTIF2, MTIF3, MTO1, MTPAP, MTRF1, MTRF1L, MTRFR, MVP, MYEF2, N4BP1, NAA38, NAF1, NANOS1, NANOS2, NANOS3, NARS2, NAT10, NCBP1, NCBP2, NCBP2L, NELFE, NFX1, NGDN, NHP2, NIFK, NIP7, NKRF, NMD3, NOA1, NOB1, NOC2L, NOC3L, NOC4L, NOL10, NOL11, NOL12, NOL3, NOL6, NOL7, NOL8, NOL9, NOLC1, NOM1, NONO, NOP10, NOP14, NOP16, NOP2, NOP56, NOP58, NOP9, NOVA1, NOVA2, NPM1, NPM2, NPM3, NR0B1, NSA2, NSRP1, NSUN2, NSUN3, NSUN4, NSUN5, NSUN6, NSUN7, NUCLEOLIN, NUDT16, NUDT16L1, NUDT21, NUFIP1, NUFIP2, NUP153, NUTF2, NXF1, NXF2, NXF2B, NXF3, NXT1, NXT2, NYNRIN, OAS1, OAS2, OAS3, OASL, PA2G4, PABPC1, PABPC1L, PABPC1L2A, PABPC1L2B, PABPC3, PABPC4, PABPC4L, PABPC5, PABPN1, PABPN1L, PAIP1, PAIP2, PAIP2B, PAN2, PAN3, PAPOLA, PAPOLB, PAPOLG, PARK7, PARN, PARP1, PARP12, PARP4, PARS2, PATL1, PATL2, PCBP1, PCBP2, PCBP3, PCBP4, PCF11, PDCD11, PDCD4, PDCD7, PDE12, PEG10, PELO, PES1, PHAX, PHF5A, PHRF1, PIH1D1, PIH1D2, PIN4, PINX1, PIWIL1, PIWIL2, PIWIL3, PIWIL4, PLD6, PLRG1, PNLDC1, PNN, PNO1, PNPT1, PNRC2, POLDIP3, POLR1E, POLR2A, POLR2B, POLR2D, POLR2E, POLR2F, POLR2G, POLR2H, POLR2I, POLR2J, POLR2J2, POLR2J3, POLR2K, POLR2L, POLRMT, POP1, POP4, POP5, POP7, PPAN, PPARGC1A, PPARGC1B, PPIE, PPIH, PPIL3, PPIL4, PPP1R10, PPP1R8, PPRC1, PPWD1, PQBP1, PRDX1, PRIM1, PRKDC, PRKRA, PRP4K, PRPF18, PRPF19, PRPF3, PRPF31, PRPF38A, PRPF38B, PRPF39, PRPF4, PRPF40A, PRPF40B, PRPF6, PRPF8, PRR3, PSIP1, PSMA1, PSMA6, PSPC1, PSTK, PTBP1, PTBP2, PTBP3, PTCD1, PTCD2, PTCD3, PTGES3, PTRH1, PTRH2, PTRHD1, PUF60, PUM1, PUM2, PURA, PURB, PURG, PUS1, PUS10, PUS3, PUS7, PUS7L, PUSL1, PWP2, QKI, QRSL1, QTRT1, R3HCC1, R3HCC1L, R3HDM1, R3HDM2, RAE1, RALY, RALYL, RAN, RANBP17, RANBP2, RANBP6, RARS2, RAVER1, RAVER2, RBBP6, RBFOX1, RBFOX2, RBFOX3, RBM10, RBM11, RBM12, RBM12B, RBM14, RBM15, RBM15B, RBM17, RBM18, RBM19, RBM20, RBM22, RBM23, RBM24, RBM25, RBM26, RBM27, RBM28, RBM3, RBM33, RBM34, RBM38, RBM39, RBM4, RBM41, RBM42, RBM43, RBM44, RBM45, RBM46, RBM47, RBM48, RBM4B, RBM5, RBM6, RBM7, RBM8A, RBMS1, RBMS2, RBMS3, RBMX, RBMX2, RBMXL1, RBMXL2, RBMXL3, RBMY1E, RBMY1F, RBMY1J, RBPMS, RBPMS2, RC3H1, RC3H2, RCL1, RDM1, REPIN1, REXO1, REXO2, REXO4, RIGI, RIOK1, RIOK2, RIOK3, RNASE1, RNASE10, RNASE11, RNASE12, RNASE13, RNASE2, RNASE3, RNASE4, RNASE6, RNASE7, RNASE8, RNASE9, RNASEH1, RNASEH2A, RNASEH2B, RNASEH2C, RNASEK, RNASEL, RNASET2, RNF113A, RNF113B, RNF17, RNGTT, RNH1, RNMT, RNPC3, RNPS1, RP9, RPF1, RPF2, RPL10, RPL10A, RPL10L, RPL11, RPL12, RPL13, RPL13A, RPL14, RPL15, RPL17, RPL18, RPL18A, RPL19, RPL21, RPL22, RPL22L1, RPL23, RPL23A, RPL24, RPL26, RPL26L1, RPL27, RPL27A, RPL28, RPL29, RPL3, RPL30, RPL31, RPL32, RPL34, RPL35, RPL35A, RPL36, RPL36A, RPL36AL, RPL37, RPL37A, RPL38, RPL39, RPL39L, RPL3L, RPL4, RPL41, RPL5, RPL6, RPL7, RPL7A, RPL7L1, RPL8, RPL9, RPLP0, RPLP1, RPLP2, RPP14, RPP21, RPP25, RPP25L, RPP30, RPP38, RPP40, RPS10, RPS11, RPS12, RPS13, RPS14, RPS15, RPS15A, RPS16, RPS17, RPS18, RPS19, RPS19BP1, RPS2, RPS20, RPS21, RPS23, RPS24, RPS25, RPS26, RPS27, RPS27A, RPS27L, RPS28, RPS29, RPS3, RPS3A, RPS4X, RPS4Y1, RPS4Y2, RPS5, RPS6, RPS7, RPS8, RPS9, RPSA, RPUSD1, RPUSD2, RPUSD3, RPUSD4, RRBP1, RRP1, RRP12, RRP15, RRP1B, RRP36, RRP7A, RRP8, RRP9, RRS1, RSL1D1, RSL24D1, RSRC1, RTCA, RTCB, RTF1, RUVBL1, RUVBL2, SAFB, SAFB2, SAMD4A, SAMD4B, SAMHD1, SAP18, SARNP, SARS2, SART1, SART3, SBDS, SCAF1, SCAF11, SCAF4, SCAF8, SECISBP2, SECISBP2L, SEPSECS, SERBP1, SETD1A, SETD1B, SETD7, SETX, SF1, SF3A1, SF3A2, SF3A3, SF3B1, SF3B2, SF3B3, SF3B4, SF3B5, SFPQ, SFSWAP, SHQ1, SIDT1, SIDT2, SKIC2, SKIC8, SLBP, SLC4A1AP, SLIRP, SLTM, SLU7, SMAD1, SMAD2, SMAD3, SMAD4, SMAD5, SMAD6, SMAD7, SMAD9, SMG1, SMG5, SMG6, SMG7, SMG8, SMG9, SMN1, SMN2, SMNDC1, SND1, SNIP1, SNRNP200, SNRNP25, SNRNP27, SNRNP35, SNRNP40, SNRNP48, SNRNP70, SNRPA, SNRPA1, SNRPB, SNRPB2, SNRPC, SNRPD1, SNRPD2, SNRPD3, SNRPE, SNRPF, SNRPG, SNRPN, SNUPN, SNW1, SON, SPATS2, SPATS2L, SPEN, SRA1, SRBD1, SREK1, SRFBP1, SRP14, SRP19, SRP54, SRP68, SRP72, SRP9, SRPK2, SRRM1, SRRM2, SRRM3, SRRM4, SRRT, SRSF1, SRSF10, SRSF11, SRSF12, SRSF2, SRSF3, SRSF4, SRSF5, SRSF6, SRSF7, SRSF8, SRSF9, SSB, SSU72, STAU1, STAU2, STRAP, STRBP, SUB1, SUGP1, SUGP2, SUPT4H1, SUPT5H, SUPT6H, SUPV3L1, SURF6, SUZ12, SWT1, SYF2, SYMPK, SYNCRIP, TAF15, TAF9, TARBP1, TARBP2, TARDBP, TARS2, TBL3, TCERG1, TCOF1, TDRD1, TDRD10, TDRD12, TDRD15, TDRD3, TDRD5, TDRD6, TDRD7, TDRD9, TDRKH, TEFM, TEP1, TERT, TEX13A, TFAM, TFB1M, TFB2M, TFIP11, TGS1, THG1L, THOC1, THOC2, THOC3, THOC5, THOC6, THOC7, THRAP3, THUMPD1, THUMPD2, THUMPD3, TIA1, TIAL1, TIPARP, TLR3, TLR7, TLR8, TNPO1, TNPO2, TNPO3, TNRC6A, TNRC6B, TNRC6C, TOE1, TOP1, TOP3B, TPR, TRA2A, TRA2B, TRDMT1, TRIM21, TRIM25, TRIM56, TRIM71, TRIT1, TRMT1, TRMT10A, TRMT10B, TRMT10C, TRMT11, TRMT112, TRMT13, TRMT1L, TRMT2A, TRMT2B, TRMT44, TRMT5, TRMT6, TRMT61A, TRMT61B, TRMU, TRNAU1AP, TRNT1, TRPT1, TRUB1, TRUB2, TSEN15, TSEN2, TSEN34, TSEN54, TSFM, TSLIG3A, TSLIG3B, TSLIG3C, TSN, TSNAX, TSR1, TSR2, TSR3, TST, TTF2, TUFM, TUT1, TXNL4A, TXNL4B, TYW1, TYW2, TYW3, TYW5, U2AF1, U2AF1L4, U2AF2, U2SURP, UBA1, UBA52, UBAP2, UBAP2L, UBTF, UHMK1, UNK, UNKL, UPF1, UPF2, UPF3A, UPF3B, URB1, URB2, URM1, USB1, USP10, USP39, UTP14A, UTP14C, UTP15, UTP18, UTP20, UTP23, UTP3, UTP6, VARS2, WARS2, WBP4, WDR12, WDR3, WDR36, WDR4, WDR43, WDR46, WDR5, WDR83, WRAP53, XAB2, XPO1, XPO4, XPO5, XPO6, XPO7, XPOT, XRCC6, XRN1, XRN2, YARS2, YBX1, YBX2, YBX3, YRDC, YTHDC1, YTHDC2, YTHDF1, YTHDF2, YTHDF3, ZC3H10, ZC3H11A, ZC3H12A, ZC3H12B, ZC3H12C, ZC3H12D, ZC3H13, ZC3H14, ZC3H15, ZC3H18, ZC3H3, ZC3H4, ZC3H6, ZC3H7A, ZC3H7B, ZC3H8, ZC3HAV1, ZC3HAV1L, ZC3HC1, ZCCHC13, ZCCHC14, ZCCHC17, ZCCHC2, ZCCHC24, ZCCHC3, ZCCHC7, ZCCHC8, ZCCHC9, ZCRB1, ZFC3H1, ZFP36, ZFP36L1, ZFP36L2, ZFR, ZFR2, ZGPAT, ZMAT2, ZMAT3, ZMAT5, ZNF106, ZNF239, ZNF326, ZNF346, ZNF385A, ZNF473, ZNF579, ZNF598, ZNF622, ZNF638, ZNF768, ZNFX1, ZNHIT6, ZRANB2, ZRSR2
